Paper: PMC13648241
Gene lists read by software from the paper's tables and supplementary files (Rummagene). Names were converted to human gene symbols, whatever the organism studied; row order is not kept.

Column: es6c03113_si_001.xlsx-Excel_Table_S1-Unnamed_3
Genes (25): ABCA3, ACOX3, ANKLE2, AQP6, CCDC6, CD70, EIF1AD, EVA1A, FLNB, KRT24, MARCHF1, MCMDC2, MGA, MMP16, NNT, NTAQ1, NUCLEOLIN, PRPSAP1, RACGAP1, SEMA3A, SEZ6L2, SLMAP, UBE2J2, ZBTB16, ZNF280D

Column: es6c03113_si_001.xlsx-Excel_Table_S2-Unnamed_3
Genes (41): ABCA3, ABHD12, ABLIM3, BACH2, BCL9, BTBD16, CELF1, CEP72, CNTN5, CRACDL, CTIF, CUL7, CZIB, DLC1, DOK6, ETV6, HAS2, HECTD4, HSD17B6, INSYN1, IPPK, LGR6, LMTK2, MAPK1, MBD5, MEI1, OSBP2, RACGAP1, REPS1, RPS6KA2, SGTB, SNX10, STIM2, STK24, TMEM44, XPC, YOD1, ZBTB16, ZDHHC22, ZFAND6, ZNF346

Column: es6c03113_si_001.xlsx-Excel_Table_S3-Unnamed_3
Genes (24): CENATAC, CEP78, EPSTI1, FAF2, FCRL1, FGFBP2, HMGCS2, IPPK, ITPR2, KIAA0825, LRRC20, NSD2, NUMA1, PAIP2, PDCD1, PTPRR, RBM33, SNX8, SOCS1, SUN1, SUN2, TTLL12, UBE2I, ZEB1

Column: es6c03113_si_001.xlsx-Excel_Table_S4-Unnamed_3
Genes (9): ANKRD11, BIRC2, CCDC97, ENPP7, LRRC8D, MACF1, NXPE3, PEF1, RAD17

Column: es6c03113_si_001.xlsx-Excel_Table_S5-Unnamed_3
Genes (70): ABCA3, ABHD12, ABLIM3, ACOX3, ANKLE2, ANKRD11, AQP6, BACH2, BCL9, BTBD16, CCDC6, CCDC97, CD70, CELF1, CEP72, CNTN5, CRACDL, CTIF, DLC1, DOK6, EIF1AD, ETV6, EVA1A, FAF2, FCRL1, FLNB, HAS2, HMGCS2, HSD17B6, INSYN1, IPPK, ITPR2, KIAA0825, KRT24, LGR6, LMTK2, LRRC8D, MACF1, MARCHF1, MCMDC2, MEI1, MGA, MMP16, NNT, NSD2, NTAQ1, NUMA1, NXPE3, OSBP2, PDCD1, PRPSAP1, RACGAP1, REPS1, RPS6KA2, SEMA3A, SGTB, SLMAP, SNX10, SOCS1, STIM2, STK24, SUN2, TMEM44, UBE2I, XPC, ZBTB16, ZDHHC22, ZFAND6, ZNF280D, ZNF346

Column: es6c03113_si_001.xlsx-Excel_Table_S7-Unnamed_7
Genes (7): C3orf49, FOXJ2, IQGAP2, SSBP3, TBR1, TMEM17, TRPC1

Column: es6c03113_si_001.xlsx-Excel_Table_S8-Unnamed_7
Genes (5): C18orf54, SKIC2, SSBP3, TLE3, TTLL7

Column: es6c03113_si_001.xlsx-Excel_Table_S11-Unnamed_3
Genes (5): ABHD12, CTIF, EVA1A, FCRL1, NTAQ1

Column: es6c03113_si_001.xlsx-Excel_Table_S12-Unnamed_3
Genes (12): CAGE1, GNAQ, ITPK1, LRIG1, LRP1, MAD1L1, MARF1, SENP3, SH3BP5L, STX1B, TNFRSF1B, XRCC6

Column: es6c03113_si_001.xlsx-Excel_Table_S13-Unnamed_3
Genes (28): ADARB2, ARHGAP24, BCL2, CEP162, CLIP2, CYB5R2, FNIP2, GABRG2, HADH, HDAC9, HNRNPUL1, HPX, HS3ST3B1, INS-IGF2, ITSN1, LDB3, MAD1L1, MYCBP2, PHF7, PRAG1, PROK1, RHOJ, SIAH3, SORCS2, TCF7L2, UBE4A, URI1, ZCCHC4

Column: es6c03113_si_001.xlsx-Excel_Table_S14-Unnamed_3
Genes (77): AARS1, AGK, AGTRAP, ATPSCKMT, BLTP3B, BRMS1, CADPS, CBLB, CCP110, CCSER2, CD81, CHCHD1, CHCHD5, CPLX1, CTBP2, CTNNA1, CYB5R3, DDX19B, DNAJC11, DYNLT1, EDAR, EML1, GPR149, H4C8, HIVEP3, HLA-F, IKBKE, KALRN, KIF16B, KLHL3, LRP5, MBP, MED13L, MOV10L1, MYO1B, MYT1L, NFATC1, NOC2L, NRXN3, NTRK3, OR2L13, PBX2, PFN4, PKM, PLEKHM3, PLXNC1, PPL, PRKCI, PRMT7, PTGDR2, PTPRN, RARRES1, RGL3, RNFT2, RORA, RPH3AL, RWDD4, SAMD13, SDCCAG8, SLAIN1, SLC1A3, SLC43A1, SNRPB, SOS2, SPART, SPTBN1, SSBP3, STAM, TACR1, TNFRSF1A, TSPYL4, TTLL11, UBE2N, WDR46, ZNF200, ZNF248, ZNF594

Column: es6c03113_si_001.xlsx-Excel_Table_S16-Unnamed_2
Genes (11): AGTRAP, ARHGAP24, CPLX1, GNAQ, H4C8, LRP1, LRP5, PBX2, RHOJ, STX1B, TNFRSF1B

Column: es6c03113_si_002.pdf-3-Gene
Genes (10): CNTN5, CRACDL, EPSTI1, FGFBP2, PRPSAP1, SEZ6L2, SNX8, SOCS1, TTLL12, UBE2J2
